Paper: PMC8056879
Source: Rummagene, which extracts columns of genes from supplementary tables. Genes are given as human symbols even where the study used another organism, and not in the table's order.

Column: mmc1.docx-3-Human_protein_targets
Caption: Multimedia component 1
Genes (92): NAE1, CD38, MCHR1, F10, PTGS2, ADRA1D, DRD3, HTR2B, FGF1, CHRNA7, MAPT, PABPC1, NQO2, EIF4H, APH1B, MAOA, HTR2A, ADRA2C, ABCB1, EGFR, STAT1, HPSE, PIK3R1, MAOB, CCNB3, XDH, ADORA1, PRKCD, CDK5, CA2, NMUR2, F3, PDE5A, PDPK1, PIK3CG, PDE4D, IL2, PLG, HSP90AA1, KCNA3, TRPV1, CA5B, APH1A, PSEN1, AKR1B1, PRKCA, BCL2, PLAU, BACE1, CCNB1, PSEN2, VEGFA, ADRA2B, NOX4, CA7, CA1, PTPN1, CDK1, MAPK14, ESR1, ACHE, NOS2, FGF2, CA3, GRK6, PLAT, CCNB2, CRHR1, PIK3CB, F2, NCSTN, AMY1A, CDK5R1, SQLE, CA4, CYP19A1, CA12, FLT3, TERT, CA6, PIK3CA, TNF, PRSS1, DRD2, DRD1, RPS6KA3, PRKCB, ADRA2A, PTPRS, CDC7, PIK3CD, PSENEN

Column: mmc1.docx-3-Human_protein_targets_1
Caption: Multimedia component 1
Genes (168): MARK3, ACO2, HSPD1, CHMP4B, ZCRB1, IFITM1, IL12RB1, GSK3A, EGR1, SERPING1, FKBP1A, HNRNPA3, CEACAM1, NACA, PPIH, ATF5, NPM1, IL6, RSL24D1, IKBKB, ADAM17, EEF1A1, NOMO3, TERF1, IFNG, MCL1, FGL2, ATP6V1G1, SYNCRIP, BTF3, HSPA5, PKLR, MIF4GD, ANPEP, SMAD7, MX1, IFNB1, ANXA2, TFEB, CXCL10, MAPK1, DNAJB1, SPECC1, HLA-B, IL2, CCL5, GSK3B, COPB2, PFDN5, PPIG, IFNA13, KPNA2, CHEK2, HSPA9, ADA, HLA-DRB1, IL10, STAT6, RCAN3, RRM2, STAT5A, UBE2I, PPP1CA, SFTPD, G3BP1, NDUFA10, SNAP47, TNF, CCL2, MBL2, YKT6, PSMC2, LAS1L, IFITM3, NPIPB3, BCL2L2, SKP2, CD209, NMI, SCFD1, DPP4, SGTA, AHSG, PSMC6, ICAM3, TMPRSS11A, STX5, PRKRA, MKRN2, NMT1, SRP54, MERTK, PHB1, TMPRSS2, ACE2, DDAH2, PTBP1, NUCLEOLIN, DDX1, CDSN, VTN, HLA-A, JUN, EIF3F, DDX5, PARP1, NONO, SMAD3, RB1, MT-CO2, MACROH2A2, NUDCD1, CTSL, MKRN3, EIF3I, CD9, ACBD5, TGFB1, VKORC1, BCL2L1, RPS20, CHMP2B, RPL19, SNX9, KPNB1, CASP3, CAV1, HNRNPA1, ISG15, ABHD17A, MAPK14, DCTN2, MASP2, IRF3, BCL2, PABPC1, KPNA4, IFTAP, FGF2, IFNA1, ACE, RYBP, CLEC4M, HGS, HNRNPA2B1, BCL2A1, UBB, PSMA2, EZR, STAT3, CLEC4G, PABPC4, G3BP2, TPSAB1, PSMD1, CAMLG, EIF3E, GBF1, TMPRSS11D, KIF11, BST2, RPL13A, BAG6, PPIA, TWF2, XPO1, MT-ND4L, ATP1A1
